Gene lists read by software from the paper's tables and supplementary files (Rummagene). Names were converted to human gene symbols, whatever the organism studied; row order is not kept.

Genes (7): HDAC3, SIRT6, SIRT3, VCAN, NUP50, TKT, KAT5
Column: IFSO_A_2586994_SM8430.xlsx-Table_S10-Unnamed_2; IFSO_A_2586994_SM8430.xlsx-Table_S11-Table_S11_Full_result_of_MR_estimates_for_the_association_between_Lactate-related_eQTLs_and_heart_failure

Genes (9): RACGAP1, VCAN, HDAC3, KAT5, PLOD2, NUP50, SIRT3, TKT, SIRT6
Column: IFSO_A_2586994_SM8430.xlsx-Table_S18-Table_S18_the_result_of_SMR_between_Lactate-related_eQTL_pQTL_and_heart_failure; IFSO_A_2586994_SM8430.xlsx-Table_S18-Unnamed_2

Genes (10): CCNA2, EHMT2, AARS2, EFNA3, CREBBP, ESCO2, DDX39A, ARID3A, EP300, AARS1
Column: IFSO_A_2586994_SM8430.xlsx-Table_S24-Unnamed_0

Genes (10): H2AX, HDAC1, HBB, KAT5, FABP5, HMGA1, HDAC3, HDAC2, G6PD, HDAC8
Column: IFSO_A_2586994_SM8430.xlsx-Table_S24-Unnamed_1

Genes (9): NUP50, PKM, LDHC, MKI67, PFKP, KIF2C, LDHB, LDHA, KAT7
Column: IFSO_A_2586994_SM8430.xlsx-Table_S24-Unnamed_2

Genes (10): RFC4, SLC16A1, RACGAP1, SIRT3, SLC16A4, SIRT1, SLC16A7, SIRT2, SIRT6, PLOD2
Column: IFSO_A_2586994_SM8430.xlsx-Table_S24-Unnamed_3

Genes (5): KAT8, TKT, VCAN, STMN1, SMARCA4
Column: IFSO_A_2586994_SM8430.xlsx-Table_S24-Unnamed_4

Paper: PMC12622332
